Paper: PMC7570301
Source: Rummagene, which extracts columns of genes from supplementary tables. Genes are given as human symbols even where the study used another organism, and not in the table's order.

Column: polymers-12-02159.nxml--No
Caption: point was determined as the CMC value (Figure 3). The CMC data summarized in **Table 4**  Characteristics of graft copolymers in aqueous solution and surface wettability by goniometer methodG1G2G3G4G5G6G7G8
Genes (6): GPANK1, C6orf47, CLIC1, PRB3, BAG6, MSH5
